Paper: PMC7170507
Gene lists read by software from the paper's tables and supplementary files (Rummagene). Names were converted to human gene symbols, whatever the organism studied; row order is not kept.

Column: supp_RA119.010922_155610_4_supp_492033_q73ybc.docx-2-fragments
Caption: Supporting Information
Genes (6): ATP5PF, F2, F3, F5, F7, F8
